Paper: PMC11058334
Gene lists read by software from the paper's tables and supplementary files (Rummagene). Names were converted to human gene symbols, whatever the organism studied; row order is not kept.

Column: JCMM-28-e18344-s001.docx-0-Gene
Genes (118): ABLIM1, ACKR3, ADAMTS16, ADAMTS5, ADAMTSL4, ADI1, AIF1L, ANXA2, ARHGAP29, AXL, B2M, C12orf75, C17orf58, C1QTNF3, CADM3, CD24, CD248, CD34, CD55, CD99, CFD, CLDN11, CLEC3B, CLIC1, CLTB, CLU, CPQ, CREB5, CRIP1, CST3, DBN1, DCN, DPP4, EFEMP1, EMILIN2, EMP3, F10, FBLN2, FBN1, FN1, FSTL1, GALNT12, GALNT15, GAS7, GFPT2, GPX3, GSN, HEG1, HLA-B, HSD3B7, HTRA3, IGFBP5, IGFBP6, ITGA11, ITM2A, KLF2, LDHA, LOXL1, LRRC17, LTBP4, MEDAG, METRNL, MFAP5, MT2A, NCOR2, NTM, OSR2, PCOLCE, PCOLCE2, PHGDH, PI16, PIGT, PLA2G2A, PLAC9, PPIC, PPP1R14B, PRG4, PROCR, PRSS23, PTGIS, REXO2, RHOA, RNH1, S100A10, S100A11, S100A4, S100A6, SCARA5, SDC2, SEMA3B, SEMA3C, SEMA3E, SERPINE2, SFRP1, SH3BGRL3, SHISA3, SLPI, SMIM14, SPARC, TAGLN2, TBC1D12, TIMP1, TIMP2, TIMP3, TMSB4X, TNFAIP6, TNXB, TPPP3, TRIO, TRIOBP, TXNIP, UAP1, UGDH, UGP2, VASN, VKORC1, YWHAH, ZNF385A

Column: JCMM-28-e18344-s001.docx-1-Unnamed_0
Genes (73): A2M, ACTA2, ACTN1, ADAMDEC1, ADAMTS1, APOE, BTG1, C7, CALD1, CCL11, CCL19, CCL2, CCN2, CD302, CDH11, CHCHD10, CHI3L1, COL15A1, COL18A1, COL4A1, COL4A2, COL6A3, CRISPLD2, CTSC, CXCL12, CXCL14, CYGB, CYP7B1, DPT, EGR1, EMILIN1, FMO2, FOSB, FRZB, GAS6, GBP1, GGT5, GREM1, GUCY1A1, HSPB6, IGF1, IGFBP2, IGFBP3, IGFBP7, JUN, KCNN3, LAMB1, LHFPL6, LMOD1, MDK, MYLK, NDRG2, NEXN, NR2F1, PHLDA1, PLEKHH2, PPP1R15A, PRKAR2B, PTGDS, RAMP1, RBP1, RSPO3, SAT1, SCN7A, SOD2, SPARCL1, SPON1, TAGLN, TDO2, TNC, TPM2, TSC22D1, VCAM1

Column: JCMM-28-e18344-s005.docx-0-Gene
Genes (47): A2M, ACTA2, ACTN1, APOE, BTG1, C7, CALD1, CCL11, CCN1, CCN2, CDH11, CHI3L1, CNN2, COL18A1, CXCL12, EMILIN1, FOSB, FRZB, GBP1, GGT5, GREM1, HSPB6, IGF1, IGFBP2, IGFBP4, JCHAIN, JUN, KCNN3, LMOD1, MDK, MGP, MYLK, NDRG2, NEXN, NR2F1, PALLD, PLEKHH2, PTGDS, RAMP1, RBP1, SAT1, TAGLN, TNC, TPM2, TPM4, TSC22D1, TSPYL2

Column: JCMM-28-e18344-s005.docx-1-Gene
Genes (65): ABLIM1, ACKR3, ADAMTS5, ADAMTSL4, ANXA2, C1R, C3, CADM3, CCN5, CD248, CD55, CFD, CLEC3B, CLTB, CLU, CST3, DBN1, EFEMP1, EMILIN2, EMP3, FBLN2, FBN1, FN1, FSTL1, GALNT15, GAS7, GPX3, GSN, HTRA3, IGFBP6, ISLR, ITGA11, KRT24, LTBP4, METRNL, MFAP5, MT2A, OSR2, PCOLCE, PCOLCE2, PI16, PIGT, PLA2G2A, PLAC9, PRSS23, PTGIS, S100A10, S100A11, S100A4, S100A6, SCARA5, SEMA3C, SEMA3E, SERPINE2, SFRP2, SH3BGRL3, SLIT3, SLPI, TIMP1, TIMP3, TMSB10, TNXB, TPPP3, UAP1, ZNF385A

Column: JCMM-28-e18344-s005.docx-2-Gene
Genes (19): ABCA8, ABCA9, ANGPTL1, APOA1, ASPN, CD302, CEBPD, EMP1, FABP4, FABP6, FMO2, GAS6, ID3, IGFBP3, IGFBP7, JUNB, RPL36A, SPARCL1, VIM
